Paper: PMC1187927
Gene lists read by software from the paper's tables and supplementary files (Rummagene). Names were converted to human gene symbols, whatever the organism studied; row order is not kept.

Column: 1479-5876-3-24.nxml--Gene
Caption: 3 representative genes belonging to a particular biological process were selected: 1 Metabolism/protein metabolism; **2**  Functional grouping of genes differentially expressed between signature and non-signature IFNs1)Metabolism/protein metabolismZAKMMP9GAPDPRKRIRSRP14MALT1PSMA7PSMA3 *LYZMAFGNRBPSCAND1EEF1DNQO1FABP5S100A11DIS155ETAL1PTPRN2FKBP4LIPAATF5CD63*LAMR12) Catalytic activity/hydrolase activityFLJ126713) Cell proliferationH41CD164IL-64) Cell growth and maintananceSCA7TIP47TUBB5CCL15) Cell cycle6) Regulation of transcriptionD1S155E7) Nucleotide bindingKIFC3TUBB-58)Nucleobase nucleoside and nucleic acid metabolismTAL-1ATF-59) Signal transducer activityCCR110) Immune response/ defenceCD2BP2NKG7*NKTR*MPEG1*CCL3L1*11) Cell adhesionLAMR1*ICAM3*12) DevelopmentKRT5D1F155E13) Biosynthesis regulation of translationEEF2*EIF5A*14)CytoskeletonKFC315)Transport16) Cell Death
Genes (33): BST2 CXCL10 EIF2AK2 GBP1 GMPR IFI44 IFI6 IFIT1 IFIT2 IFITM3 IRF7 ISG15 ISG20 ITGA5 LAP3 LIPC NTRK2 NUP155 OAS1 OAS2 OAS3 PARP12 PLA2G4B PRSS21 PSMB9 PSME2 RTP4 SP110 TNFSF13B TRAF5 TRIM22 UBE2L6 USP18

Column: 1479-5876-3-24.nxml--GENENAME
Genes (34): ATF5 ATXN7 CCL1 CCR1 CD164 CD2BP2 CDV3 CSDE1 EEF1D FABP5 FKBP4 GAPDH IL6 KIFC3 KRT5 LIPA LYZ MAFG MALT1 MAP3K20 MMP9 NQO1 NRBP1 PLIN3 PSMA7 PTPRN2 RPSA S100A11 SCAND1 SRP14 TAL1 THAP12 TUBB TUBB6
